Paper: PMC7655091
Gene lists read by software from the paper's tables and supplementary files (Rummagene). Names were converted to human gene symbols, whatever the organism studied; row order is not kept.

Column: hs9-4-e497.nxml--Gene_Name
Caption: were detected.33 Stratification based on whole-transcriptome data22 identified two clearly different populations (26 and **1**)  Differentially expressed genes between the two clusters of patientsAIMP2AURKACDK4CHST10DNAJC11DNPH1EI24ERCC2EXTL2FAM189BGADD45GIP1GATA1GFI1BGNA12H2AFXHSPD1IDH2KEAP1KITMEN1MYBBP1AMYCNME1PA2G4PARP1PBX1PDZK1IP1PIRPOLRMTRITA1RNF43SALL2SLC39A4SMARCB1TAL1TCF3TIMP3TP53
Genes (38): RITA1, GATA1, GNA12, EXTL2, CDK4, MYC, TAL1, GADD45GIP1, HSPD1, SMARCB1, TIMP3, IDH2, DNAJC11, TCF3, H2AX, MYBBP1A, POLRMT, PARP1, SLC39A4, KIT, SALL2, AIMP2, KEAP1, PA2G4, ERCC2, MEN1, ENTREP3, GFI1B, TP53, AURKA, PDZK1IP1, PBX1, CHST10, PIR, EI24, RNF43, NME1, DNPH1

Column: hs9-4-e497-s005.xlsx-Sheet1-Gene
Caption: Supplemental Digital Content
Genes (399): NUTM2F, PCDHA2, VWC2, STXBP5L, UMPS, OR12D2, BIRC6, ZNF621, OR52I2, ADGRE1, CMYA5, LILRB2, OR52E6, OR2M7, SUN2, TPTE, PCDHB9, ALPP, FRG2B, SOS2, FBXO42, KIF24, BANK1, MYPN, ALLC, OR1S1, OR51M1, SLC7A2, STK33, JCAD, CYP1B1, EFCAB6, NOTCH4, ZNF90, RFPL2, TTF2, CCDC13, ZNF605, SLC2A3, ZDHHC11, OR2F2, CHD1L, ZNF407, FUCA2, ELOA2, FSIP1, METTL13, OR3A3, CYP2D7, ENPP5, OTOF, OR52L1, PRAMEF2, SPOCD1, CYP4A22, PCDHB2, PLCG1, BMPER, PPIL6, OR4K15, URB2, FMN1, ZNF283, BPI, PKP1, MUSK, AHNAK2, BSPH1, OR10G9, PREX1, AKIP1, SIX4, ZNF358, LCN10, KRTAP13-2, OVGP1, PDE11A, CHD9, PTPRB, CLSTN2, ZNF772, FHAD1, GPT, BPIFB3, CROCC, EGFLAM, TARS2, SEC14L4, OR52E2, CNN3, PABPC3, GDPD4, AEBP1, STARD6, ZNF169, DPPA4, TMEM123, FCRL3, PCDHAC1, KRT3, NBPF12, TG, ACAN, FLG, CTAGE4, NUGGC, OR51S1, NXPE1, ZNF23, PGBD4, AKR7A2, USP45, OR11A1, MADD, PRAMEF1, ZNF717, VWA3A, LOXL4, BTN2A2, EFCAB8, DPP6, OR1E1, OR8G1, GRIN3B, ANKRD36, NPNT, PTPRQ, LRRK2, GSDMA, OR51I1, IGFN1, OR8D1, FREM1, ZNF208, LAG3, GBP6, EI24, DEPDC4, NIBAN3, NDUFAF1, WDR90, GOSR2, DNAH3, CASP10, MST1, ACTRT2, R3HCC1L, ABCB1, TUBA4B, OR4C6, DKK2, DCAF16, ZNF468, C1R, ITLN2, CAPN13, FXYD7, SPMIP7, LGMN, KRTAP10-6, SYNE1, MADCAM1, SUSD5, KRTAP5-3, PTPN22, SMPDL3B, OR2A14, DHPS, PRSS16, OR10Z1, CYP11B2, MUC17, OR10G4, TGS1, TTLL12, OR1L4, OR5T1, FLT3, CSPP1, OR2T33, SH2D4A, ACSM5, PKD1L1, HSF5, TBC1D14, AKAP13, CALU, LMNTD1, RNF213, POTEC, IL33R, BCL2L1, SAMD9, DSP, IFI44, FBXW12, RSF1, FAM220A, ZNF587, DNAH5, OR1S2, SPATA31A1, MAP4K5, OR10H3, FPR1, KIR3DL1, RMDN1, ODF4, FOCAD, WFDC8, TMEM25, OR51B6, ZNF117, GATM, CECR2, MUC16, ETFA, CCDC190, HRG, TP53BP1, PCDHA7, NBPF14, ZNF705G, GPC5, NACA, DDX51, CYP2B6, PRSS48, KRTAP5-10, PCDH12, FRG2C, FANCI, WDR73, OR51B5, CES1, MX1, OR5A1, MTIF2, DKKL1, SLFN13, DDI2, SAMM50, DNAH1, CD207, BUD13, CDH23, C21orf91, GXYLT1, LRRIQ1, SPATA31F1, GZMH, OR51F1, TLR1, KDM4A, VWDE, TEP1, BST1, MCTP2, OR4C16, WWOX, PLA2G4C, BLNK, C8orf76, MRGPRX3, ZNF106, MAGEC1, SLC17A4, SUOX, ENPP4, KLHL40, PRAMEF11, ORC4, CNN2, ANO10, FANCD2, NUDCD1, SPMIP4, TLR10, RNF168, ZIC4, DDX11, HAP1, LITAF, AGAP1, ECT2, GBE1, FOLH1, TSTD2, GUCY1B1, TUBB8, NPSR1, ZNF527, C22orf31, CHGB, OR10G2, DHRS4L2, RBMX, PRKN, WBP2NL, SPATA18, MCPH1, PITRM1, FKBP15, GATA2, DDIAS, MTMR6, DNAH10, RBL2, CAVIN2, APOB, LRTM3, OR10A2, PRRC2A, PSG4, TAS2R4, GIPC2, SERPINB10, CLHC1, CPS1, HLA-DQB1, BRCA1, ARSB, C1QTNF9B, KIAA0040, PLRG1, FCGR3A, ZNF419, RPS6KA2, PIGN, MYO3A, OR4E2, OR6N1, WDR27, ZMIZ2, BMPR1A, FCGBP, TTLL6, OXCT2, HPR, PCARE, PABPC1, C11orf16, CCDC63, TRIM51, MUC12, PLPP2, ALPK2, PCDHA8, ZNF440, MTMR11, UGT1A8, WHAMM, PRUNE2, NPR3, PSG5, CDH4, MAP2K3, NRAP, GLYATL1B, UGT2B28, TAS2R31, SRRM5, ZNF184, ERAP1, EXPH5, CUBN, PLCE1, LIPF, CEP120, FREM2, LAMA2, ANKRD36C, HLA-DRB1, FSCB, SAXO5, KRTAP10-5, STX2, VIPAS39, SMG6, KIR2DL4, SEC14L3, SEH1L, NBPF3, MYOM3, RTP4, TRPV3, SAXO1, RBMXL1, ZNF501, TARBP1, TAAR9, RBM11, ATAD5, GEMIN4, NBPF15, METTL21A, TRIM45, A2ML1, PRAMEF10

Column: hs9-4-e497-s009.xlsx-Sheet1-Gene
Caption: Supplemental Digital Content
Genes (134): ADAMTS1, NCOR2, CIMIP6, HOXB1, AASDH, NPC2, KLB, TUBB8, CNDP2, CENPF, KRT36, OR14I1, ZNF492, USP45, PTPN14, ANKRD35, TTLL8, MUC3A, HPGD, C5, MUC16, SEBOX, OR6B3, SLX4, MTCH2, LZTFL1, PRICKLE4, SHROOM3, EFCAB6, DDX18, PCDHB3, NAV2, TTLL5, OTOG, MADCAM1, LGALS3, FRAS1, COPRS, CHRDL2, DELE1, CDH11, KRTAP5-5, CD200R1L, TDG, OR10W1, HNRNPH3, CCDC110, ZNF429, PLBD1, NOX5, DYTN, ANLN, ARHGEF37, SLC25A24, CNTNAP3B, SYCE1, ADA2, PARP4, CCDC170, CCDC186, OR5F1, ANKUB1, RBM15, TRMT44, OR5W2, LRRC37B, ETAA1, CYP4A22, SAA2-SAA4, GXYLT1, OR52L1, VWDE, FBXO38, CFAP61, ZNFX1, MIA2, DDX60L, SLC27A2, TNFRSF10C, ZNF416, RFTN1, DHDH, KHDRBS2, RSPH10B, CENPN, LMF1, SSUH2, TMEM106C, IFNL3, BDP1, SAXO6, CEP83, SPMIP4, TGOLN2, EML5, ATM, FAM185A, TAP2, CASP9, RIF1, AKR1C4, PLCZ1, TRIM73, KRT18, PLEKHG4B, ANKEF1, NRAP, PPP1R26, HBS1L, EEA1, FSTL4, ZNF440, KDM2B, ASAH1, USP16, MATN2, R3HDM1, BCHE, CDH17, TMX4, ADRA2B, SYTL5, PCDHB10, PCSK5, DRC3, MORC1, CFAP68, PGLYRP4, NKAIN3, RIN2, FOS, TACC2, POTEB2, PHIP

Column: hs9-4-e497-s001.xlsx-list_genes-Unnamed_1
Caption: Supplemental Digital Content
Genes (1745): NTRK1, USP12, PPP1R13L, LMO3, AQP1, BCL9, PRKCB, MYCN, LATS1, PDS5B, NFE2L2, EGLN1, GATA4, UHRF1, STK10, CLDN23, RNF43, PRKCE, SF3B1, MED12, YEATS4, FBXL13, NBPF12, PLAAT3, MOS, RASSF3, MAP3K8, TSPAN13, PYCARD, RHOA, PMS1, NECTIN4, FES, LCN2, PPP2R2C, PRDM1, SPINT2, CCNB2, IRF4, DIS3, LCK, ALOX15B, PLEKHO1, CBFA2T3, PRDM15, DAB2IP, VIL1, TWIST1, DEUP1, VAV2, SIRT1, KMT2A, CHST10, ZNHIT6, LMO4, SOD2, ABI2, CHD1, SREBF1, IGFALS, GTPBP4, CNOT3, SHQ1, CYGB, SERTAD2, RARB, UVRAG, ALDH1A2, GTF2I, PPP6C, TRAF3, UNC5D, BIN1, MET, TCF7L2, EDA2R, GKN1, LRRC3B, DAPK2, ARAF, ZNF703, PHACTR4, LETMD1, TGFBI, LIMA1, E2F3, FLNA, PML, BRD4, MFNG, LEMD2, PHF6, AHRR, RUNX3, PAFAH1B1, CHD4, CXXC4, EPCAM, SHISA3, RNF111, SHPRH, KDM5A, SMR3B, EHF, MRAS, GALR2, BTG2, TYRP1, PBK, AFF3, CYP24A1, DPPA4, EIF3I, SSX2B, MSH3, YY1AP1, UBE3C, PPP1R1B, UFL1, CLU, ERAS, CSF1R, PRR5, PDGFB, LIN9, RIT1, GNA13, LMO2, EGFR, CBLL1, RIGI, SOS1, BLK, BICRA, TBX3, NKX2-1, EPHA1, SLX4, BIK, CDKN1B, BCL3, PTPRD, NFKB2, ELK3, CAT, PTTG2, ELF4, MIA2, RANBP9, SACK1D, MTAP, ARID3A, PRMT5, UBE4B, KAT6A, PKD1, SLC39A4, BAIAP2L1, EXTL1, RB1CC1, MDM4, GPX3, NUAK1, NDRG4, RND3, CAMK2N1, CXCL3, EVI5, SLC3A2, FGFR1, GBP1, LIN28B, CTTN, PRDM9, EI24, TANK, ALOX15, GATA3, FAS, LAMTOR5, ELOA, KLF10, DPPA2, NUMB, GNA12, TES, PDCD4, SCYL1, WWOX, CST6, HLA-B, BRSK1, CXCR2, DSG3, STAG2, JDP2, PTMA, TBC1D1, RRAS2, UBE2QL1, TAL1, SOX1, RALGDS, PIK3R1, PPM1A, INTS6, UNCX, MAPK10, KDM6A, PANX2, CADM2, BRD7, ARID2, SYT1, ASXL2, PAX2, CEBPA, RBBP7, LHX1, YWHAG, ECRG4, TRIB2, CMTM5, CTCF, BTG3, FGF6, PTTG1, TFCP2, WNT1, CCNE1, BRMS1, G0S2, AKT2, SGK1, IGFBP3, NF2, TLX1, RASSF8, SPOP, KRAS, CDK6, EPHB2, CDO1, MSH6, DCC, MAP2K1, BMF, PCLAF, MAGEA11, GGNBP2, TCEAL7, SPAG9, TET2, EZH1, CDKN3, PF4, HOXA9, BCL2L1, NUP93, HTRA1, DKK3, HTRA3, CMC4, MLANA, PGR, SLIT2, SMARCC1, IDH1, PLAC8, PEG3, ASPSCR1, CDH17, SEC14L2, CITED2, SPTAN1, EP300, PRDM13, MAP3K7, DNAJB4, EIF3F, RASL11A, UIMC1, SRSF2, ADAMTS18, CPNE7, PCDHGC3, ITGB1, MFSD2A, CCN2, RAB22A, FBLN1, USP33, PDGFRB, HDAC1, UNC5B, PTPRJ, VIM, SPTBN1, IRF2, DPP4, IGFBP5, SIAH1, RASL10B, SRGAP3, PRODH, CD4, GNMT, WIF1, DSP, MAPK9, IGF2, HSP90B1, CYB5R2, JAK1, NBN, MSI1, AXIN1, ARID5B, RUMY1, RNF144A, BNIP3L, TNS4, SIRT6, CSF3, DEFB1, KCNRG, FOXM1, NKX3-1, DPH1, GALR1, TMPRSS6, JUND, PLCG1, DICER1, CASP2, SYK, ATF3, NFIB, ZCCHC12, HACE1, USP4, GAS1, S100A4, WNK2, NANOGP8, EXTL3, HSPA4, CDC6, CCNC, CST5, RBM15, CHUK, NR2C2, CBX7, ZC3H10, GPR132, ACVR1C, GUCY2C, TP53BP2, SOX17, PTPN23, CUX1, SNAI1, BLM, TBX5, CDX2, BEX2, CDC5L, MCPH1, RAB8A, PPP3CC, GPM6A, PAK5, AGFG1, FANCG, VAV3, GSTT1, RCHY1, TP53, PTCH2, IRF8, KDM3B, SRSF1, TMPRSS2, NOP53, GATA1, EIF1AX, PITX2, EIF3E, MYBBP1A, PPARA, NR4A3, SPARC, NANOG, DDIT3, IFT88, STK11, MAT2A, SMARCA2, ESRRB, CTSZ, CDON, RPL22, PGRMC2, PLAAT4, NSD2, PATZ1, TRAF6, SP100, CDK4, SBSN, MCF2L, IKZF3, SMARCA4, LEFTY1, WNT7A, GREM1, KIT, H3-5, RARA, BCL2A1, RAD51C, EPS8, MSMB, CBX5, PTK2B, NDST4, DNAI7, TRIO, PTPRK, YWHAQ, DSC3, NPAS2, RUNX1T1, FXN, DAZAP1, BCL11B, ATR, NOTCH4, OSCP1, LXN, NCOA5, GSDME, PPP2R1A, SDHA, PYHIN1, ENTREP3, L3MBTL4, AGAP2, PIM1, CDK1, CABLES1, BAALC, NUPR1, EWSR1, PLCB3, STAT1, TBC1D3, COL5A1, ELL, PTPRC, ERGIC1, SPINK7, ARMC10, DIABLO, PRDM4, RPS6KA2, BECN1, GNAS, DDX6, PCDH10, AJUBA, ATXN3, CTNNA3, THY1, CCN6, SSBP2, IGF1R, PA2G4, NPM1, IGFBP7, WNT10A, MAP2K4, MNT, SIX1, TRIM8, MTCP1, MAPK1, DMTF1, COP1, BLCAP, FYRD1, LSAMP, RNF180, ZDHHC2, GSK3B, MAPRE1, RASSF2, TMEFF2, MLH1, SEC62, RBM10, MT1F, NRSN2, BOC, H1-4, EEF1A1, ADGRF1, KDM3A, SSX2, AHNAK, RAC1, ARG1, SOCS3, BAX, SCUBE2, KSR2, RHOB, CTDSPL, PTK7, ACTN4, SART3, ZYX, GATA6, CT45A1, SETD2, SPI1, POLE, STAT3, FUBP1, TSC1, RASAL1, DAPK1, FBXO32, CNN1, IER3, FLT3, TTF1, FEZF1, ROS1, RAB11A, EMP1, TSC2, GPS2, TAF15, CSF3R, TGIF1, ETV3, EVI2A, ZBTB18, DFFA, FGF5, FLI1, GPAT4, CBX8, XAF1, HES6, RNF8, CKS1B, SALL2, TIMP3, CCDC136, FASN, INTS8, PCDH9, TGFBR3, TMEFF1, PAWR, AKR1B1, TNFRSF18, SLC5A8, AMH, MEIS1, PDX1, ZIC2, MDM2, UHRF2, CTNNA2, RBP1, DUSP1, THBD, RBL1, CRKL, CSNK2A1, E2F1, FZR1, BMAL1, TP63, DCDC2, DNAJC11, TFE3, CUL2, RTN4, NCOA4, SRC, MAF, LDHB, SKP2, HINT1, EMP2, ZBTB48, CSMD1, TBC1D7, RBM38, H2AX, ZNF268, RINT1, MST1R, WT1, CDC25C, ESPL1, RBL2, SFN, POU6F2, LRP1B, ARL11, AIF1, ATMIN, NET1, BCL2, FOXQ1, SIRT2, AFDN, KAT5, GADD45G, MTSS1, PLA2G7, MNAT1, FYN, LRIG3, ERCC2, EPHA3, CUL5, KANSL1, ZBTB4, TFPI2, SUZ12, IGF2R, PIN1, SNCG, SRSF3, VHL, MTDH, DNMT1, IL17A, ANAPC1, U2AF1, ABL1, CADM3, PIAS1, HLA-A, CEBPD, CIZ1, MYCL, DNPH1, SFRP4, MPL, LIMD1, WDR11, AZGP1, VWA5A, FNDC3B, TCF12, MYO18B, PDGFRA, CXCL1, PRDM11, NPRL2, NME1, CNOT9, RERE, GALNT10, CCAR2, DCUN1D1, ETV1, WFDC1, ACVR1, CUL4A, DACH1, TMEM140, STMN1, MT1G, PRKN, RAB18, PRKCA, LRIG1, GRIN2A, PINX1, TCF4, IFI16, ITGB3, LMNTD1, UBE2C, DND1, JAK2, CDH4, ESRP1, ZBTB7C, SIRT4, CROT, BCL11A, RFC1, VEZT, PRDM14, HIPK2, FAT1, MGA, DAB2, ARL6IP5, ETS2, INTS3, ARMC5, MLH3, BLNK, ZNF382, TSG101, SPRY2, AIMP1, TNFSF12, EEF2, DLK1, ZFHX3, LTF, ZMYND10, GOLPH3, PBX1, CCAR1, RASSF5, CSNK1A1, PAX3, SFRP5, ADAM9, TIPE2, HECA, TBL2, SALL4, BCL6, EPHB3, SCGB3A1, MAP3K1, OTX2, HAX1, ACY1, PHLDA2, DOK2, CSRNP1, EAF1, IRAG2, BRAF, AKAP12, MBD4, WDR48, FZD2, UBIAD1, GNAI2, FAT4, EPB41L3, JUP, TAGLN, SFRP2, RSF1, GJB2, HIF1A, ITGAV, BCKDHB, CDK8, KMT2D, YBX1, KMT2C, CHFR, PLK5, DIAPH2, CCND1, MAFA, CNBD1, MIEN1, ANP32D, SIN3A, FADD, OLR1, CDH1, SMARCB1, MAX, PARK7, SDHD, PLXNC1, PRDM8, MYH9, KISS1, SETBP1, AGRN, URI1, PPP1R14A, CAMK1D, APC, IRF1, TRIM31, FH, DKK1, TSC22D1, LGALS7, HBP1, ELOC, PPP1R10, CDK2, RASSF4, RNASET2, CHEK1, SEA, RAP1GAP, TRIP6, BANP, IRF5, CSDE1, PTGDR, TRIM28, CXXC5, GLS2, NFKB1, CREB3L1, MFHAS1, SMURF1, KEAP1, RASAL2, PTCH1, PRKAA1, DNMT3B, RIOX2, PTP4A3, EMSY, RAB7A, DMBT1, EHD3, FOXO6, MAML2, WWTR1, PAIP2, KANK1, HRAS, MAP4K1, ERBB3, CRTC1, CDKN2C, FEV, GADD45GIP1, CASP8, S100A2, DOK1, PARP1, ING3, ARHGEF1, KRT19, ATRX, ZC3H12A, ASS1, RBMX, FOXO3, FHL1, PPP1CA, KDM5B, PPM1L, CDKN1C, NAPEPLD, CIP2A, DIRAS3, SSX1, SOX7, HDGFL2, PTPN1, SOX4, LEF1, CBFB, DNMT3A, DDX3X, HTRA2, ZBTB16, PER2, YY1, CUL1, ARHGEF2, TRIM35, ST13, WNT11, HIVEP1, DIDO1, ZIC1, ARID1A, NCOA3, NINL, TNFRSF10A, ZFP36, PRKAA2, SMC1A, PIR, BMI1, CDC73, ING1, IRX1, DCN, S100A8, MACROD1, CDKN2B, RB1, DAPK3, VPS53, SWAP70, CTNNB1, PSIP1, KIF1B, EDNRB, RBM14, ERRFI1, FLCN, OLFM4, PEBP1, SAMD9L, USP9X, RASA1, HSPB1, KIF14, BRF1, HHEX, SS18, BIRC3, KRIT1, NOL7, CXCL2, PNN, ARHGAP29, IDH2, H3-3A, ONECUT1, PPP2CB, PSMD10, NUP133, KLF5, NRAS, ABCG2, PARM1, PRDM12, MTOR, RFC3, PELP1, PADI2, MCM9, GSTP1, CXCL10, AKTIP, INTS5, E2F5, SKI, CLDN1, EPHB4, EEF1A2, RRAS, IRF6, IQGAP2, BATF2, ANXA1, PIGU, BTK, TOPORS, PAX6, BCL10, SFRP1, EPB41, TEC, NOTCH2, PLK1, PRAME, MARVELD1, SH2B3, CCNB1, TACSTD2, RGR, MACC1, SYNPO2, ALDH1A1, ZMYM3, SEMA3B, KDM5C, HMGA1, HOXB13, CTBP2, AKAP13, ISG15, SPTA1, SOX11, APAF1, BRCA1, NFATC2, PTPN13, PRKCI, DOK3, MST1, PRDM2, FBXW7, TNFRSF1B, TGFB1, PDGFA, THBS1, PAK1, BCR, MRE11, HPGD, PBRM1, CYB5A, HDAC3, TFG, BCL9L, DLC1, PHLDA3, SATB1, TRIM13, PIWIL2, ERBB4, MARCKS, KDM2A, RHOC, DLX5, TSPAN32, KMT2B, AHCYL1, PDZK1IP1, CREB1, SOCS1, ZFP82, EXT1, KLK6, CHD8, BIRC5, CADM4, XCL1, ZBTB7B, HAS1, HSPA5, NOTCH1, SH3GLB1, E2F2, MTUS1, BLID, EBF3, NTRK3, ILK, RECK, PRICKLE1, DACT1, BCL2L11, NNAT, GRM1, EEF1E1, ROBO1, RUNX1, PIK3R2, EXT2, SMYD4, NUAK2, CCDC6, ITGA5, PPM1D, CCDC28A, THRA, CENPW, ETV6, CDKN2A, MOB1B, PTPN12, INTS2, ASCL1, TP53INP1, FHL2, TOM1L2, ENTPD5, AIM2, PBX2, SASH1, SMCHD1, MCC, MAP3K4, BRINP1, TREX2, PLAAT2, SELENBP1, TNK1, DUSP22, CAV1, RBM5, ELAVL1, EIF5A2, MERTK, MEF2C, NEDD4L, PLXNB2, CIC, MLLT1, ZNF750, MT1M, FOXO4, BMP10, GLO1, CAPG, BCOR, TXNIP, HIC1, MPST, ALB, USP22, LMO1, GPRC5A, FOXA2, IGFBP4, PPP2R1B, NF1, ZNF292, TBC1D15, RITA1, CDH13, CYSLTR2, NRCAM, HLF, TINCR, BRF2, HNF4A, POLQ, GFI1B, CACNA2D3, CTNND1, NRBP1, MXI1, RNH1, TWIST2, MLLT3, ANGPTL4, PRKAR1A, PAEP, COPS2, ERF, RASL10A, TREH, ZFP36L1, NSD1, PAX5, SEMA3F, CDK2AP1, EGR2, IL7R, THRB, MYB, SET, SFPQ, STRA6, SAFB, TXN, PTTG1IP, PAX4, CFLAR, COPS5, PRDM16, LOX, MIA, CDCP1, BIRC2, EPHB6, MCF2, IRAG1, S100A7, EZH2, GMNN, MSH2, HUWE1, TCP1, GAB2, ACOD1, SERTAD3, PTP4A2, MZB1, CFTR, MINDY3, YAP1, PTPN2, THSD1, CDC25A, RACK1, UNC5A, FDPS, PLK2, MME, NHERF1, MEFV, NIPBL, DLG1, MLLT11, AKT1, HOXD13, WNT3, LHX4, FBXO31, ING5, KLK10, PCBP1, DAXX, CEACAM6, HOMER2, CREM, SYT13, PLAGL1, CHD1L, SGMS1, CNTN2, SUFU, STARD13, FGFR3, SCAF4, DNAJB1, CDK14, IRS2, KEL, PIM2, GSN, RPL10, PTPN6, MECOM, FBXO25, CDH5, MYC, GPC3, MACF1, ELK1, TNFSF9, VEGFA, BCL2L12, SAA1, CYLD, PRKCD, ABL2, ITGA7, WNT10B, EXTL2, TSPY1, PKNOX1, TCF3, CRIPTO, FGF4, MUC6, BTG4, IKZF2, CDK12, ARHGAP35, PDSS2, NOTCH3, SERPINB5, GPC5, YPEL3, IGFBPL1, GABRA6, ZHX2, ZBTB7A, NDRG2, EEF1D, PTPA, DDHD2, DENND2D, CHIC1, DLEC1, TMEM127, INTS7, IL6ST, SDHB, JUNB, AHR, BARD1, FGFR2, MUS81, LAPTM4B, SERPINI2, HIRA, AFF1, KDM4C, GLI3, SF1, LRRC4, FOSL1, ARHGEF12, ADAMTS8, PRDM5, PTPDC1, TBC1D3C, ZFP36L2, FGF8, KDM8, FOS, NR1I2, CHD3, NIT2, CAMTA1, ETV4, MUC1, GANAB, TFAP2A, CADM1, ATM, TRIM15, SLC39A1, KLF4, BHLHE41, RBM6, GADD45A, SERTAD1, DUSP26, CBLB, GRK3, ID1, GATA5, PLCD1, ST7, CEACAM1, MMS22L, RPL5, PHLPP1, GORAB, MGMT, EGR3, RHEB, RBMS3, FRK, STAT5A, BBC3, PDGFRL, HSPA1A, IGF2BP1, YES1, KLF6, SRSF6, CDH11, KIF1A, NEURL1, SOX15, IL17RD, TKTL1, MYO1A, CREB3L3, EIF4E, PIK3CA, INTS4, FHIT, XPO5, NEDD9, DUSP12, FUS, MAFB, RBM4, CD79B, DMD, PROX1, RUNX2, PMS2, AXIN2, GJA1, HLTF, HMGN5, PRDM10, MAL, CHL1, LITAF, ZBTB20, AFAP1L2, S100A11, XIAP, ACVR1B, MN1, ASXL1, PLXNB1, TSSC4, PDLIM4, DDB2, LIFR, ZNF185, EYA4, INTS1, ROCK1, USP6, TENT5D, GSK3A, XRCC5, RAB25, ZNF133, RPL11, TCL1A, RPS6KA3, PLAGL2, MALT1, APOB, YWHAZ, MAD1L1, NR4A1, ESR1, DCD, TBL1XR1, GOPC, JUN, PANO1, ID4, ZMYM2, AURKA, KL, ETS1, TNFRSF10B, REL, CXCL12, ARHGEF5, TBX2, CD44, MOB1A, POLRMT, RASSF10, NSD3, PFN1, HMGA2, GKN2, ECHS1, MT2A, BMPR1A, HOXA1, NDRG1, DDR2, PHOX2A, HGF, BASP1, RET, IRF3, NUTM1, CRYAB, ROR2, LATS2, CDK5R2, WNT2, DUSP5, KRT222, PIK3CG, GABARAP, EED, UCHL1, SPRY4, PRDM6, FOXA1, RHOBTB2, TALDO1, PDCD5, ING4, ZMYND11, TYMS, RAD23B, SMAD2, PLCE1, RAF1, MITF, TRIB1, GNAT1, MADD, RPL23, CNTNAP2, GRIN2D, VDR, GLI1, SMARCA1, ITK, NCOR1, CCNDBP1, MCTS1, ERBB2, OSGIN1, RAB23, PIM3, STIL, B2M, TGM3, AJAP1, CD24, RNASEL, IL24, BAP1, LIN28A, SOX2, RTN4IP1, HSPB7, TNFRSF12A, SPARCL1, FABP3, CXCR4, FRS3, ATF7IP, STUB1, TTC4, SLC12A5, AR, BMP2, TP73, AGTR1, MRTFB, THRAP3, IKBKE, GADD45B, DHX9, BCL6B, GFI1, FSTL1, CUL3, GLI2, CNR2, HOXD9, AKIRIN2, ITGA3, DUSP9, PLD1, UNC5C, FOXC1, AXL, ESR2, HNRNPA1, HTATIP2, TLE1, NEDD4, NKX2-8, CRNN, FGF10, ADARB1, ALPL, PTPN11, MBD1, LHX6, MUC4, GLIPR1, LMX1B, TNFAIP3, STRADA, JAK3, LLGL1, ANXA7, FGF3, PCDH17, CREBBP, TAF1, IST1, CEP43, RXRA, PACRG, ERG, TUSC1, TGFBR2, FOXP1, RHO, PLAG1, DENND2B, PPP2R5C, CABIN1, SQSTM1, GNA11, FRAT1, BMP7, AMER1, LAT2, HSPD1, COPS3, PHB1, SKIL, CTNNBIP1, GPM6B, NINJ1, RASSF1, HCAR2, XPO1, AIP, TSPAN1, FBP1, CACNA1A, PTEN, TCHP, HOPX, CAVIN3, KIF7, CHD5, RGL4, TP53BP1, CCN4, CYB561D2, AIMP2, EGLN3, FGFR4, CRLF2, BCORL1, RING1, TPTE2, CDKN1A, PHC3, PCDH8, PLA2G2A, SOX9, LZTR1, PEA15, WNT5A, ACVR2A, CSNK2A2, H1-2, KLF8, FOXL2, CMTM3, DCUN1D3, PALB2, NUP98, SPATA4, ECT2, RPA1, CCDC154, ING2, GNAQ, ERVW-1, PLCB4, DCLRE1A, INPPL1, SMAD4, NAAA, ID2, ZNF366, SAFB2, WAPL, DUSP6, HACD4, PTP4A1, PPARG, MDC1, IFNG, SETDB1, IGF1, BMP4, TRIM24, ADAM28, VAV1, HIVEP3, NR0B2, NUP214, CHEK2, FOXD3, PHLPP2, FGR, PLA2R1, TAC1, MYD88, SAG, CTCFL, RAD21, MMP12, EFNA5, EML4, KLF2, CSF1, TRIM62, TPR, TAT, VSNL1, PIK3CB, POU2F3, OPCML, PAX8, SMC3, SIRT3, RPS6KA6, MEN1, CUL7, TRIM3, TRIM32, NDN, STYK1, EGR1, AKAP9, CXCL14, PPP2CA, DEK, NGFR, ATF1, BMPR2, TLR4, RPRM, CD70, SMO, CASP5, ALK, FOXG1, DNAJA3, FOXO1, CARD11, EPAS1, SIK1, LZTS1, MAS1, CCNL1, CTNND2, BRCA2, LEFTY2, MCL1, ZFAND4, PCGF2, TMSB4X, ARB2A, RBBP8, TAL2, EAF2, PIWIL1, TPD52, ACHE, ELF3, SRPX, INPP4B, ANP32A, RBMY1A1, ARF1, CSF2, FIP1L1, ZNF217, TMPRSS11A, NRF1, FOXP3, RBM3, HRG, EPHA2, RAP1A, TCL1B, CNDP2, CRK, LSM1, TSLP, CD82, TRIT1, DIRAS1, TUSC2, PTPRT, ZNF668, ADAMTS9, CBL, HEPACAM, AHI1, ADPRH, SCRIB, IKZF1, SYNM, EN2

Column: hs9-4-e497-s006.xlsx-Sheet1-Gene
Caption: Supplemental Digital Content
Genes (460): LRGUK, MTAP, OR10H3, SNX19, CAND2, CSPP1, ADCY3, DNAH9, NUP210, ATP6V1B1, SLC7A6OS, GIP, DCHS2, LCA5, EFHB, SIPA1L2, FAM47E, SPAG1, DHRS4L2, TMEM175, ADAMTS7, GPATCH1, ADAMTS18, HLA-DMA, ZAN, DNHD1, P3H3, DYTN, ACACB, BIRC6, KRT6B, CPVL, CR2, SPACA7, GDPD4, SERGEF, LRRC23, LTBP4, NUP133, MAMLD1, TMEM214, INCENP, SYNE3, C7orf33, DLGAP2, AKNAD1, CATSPERD, PPIG, SDCCAG8, VWA3A, OR5D14, SKIDA1, MTPAP, FSIP1, PFAS, VEZT, CAPN8, THBS4, ZNF717, OR51F2, PRDM1, SLC27A3, ZNF624, SCTR, MICAL1, LCE1E, ZZEF1, OAS3, COL2A1, NDUFA9, VCX3A, HHATL, TOGARAM2, CEMIP2, FYB1, GRK4, GRIN3A, RHPN2, FHOD3, GNL3, KREMEN1, NIF3L1, SGSM2, GATA2, AGAP6, MYRF, CLEC18C, TRIM39-RPP21, CCHCR1, RASA2, OR8S1, TUBA3E, ESPNL, TNFRSF14, FSCB, SPINK5, IL7R, HK3, NEBL, IFT46, ALDH3A1, MAGEF1, TMEM44, ECM2, FAM209B, IL37, ABCA13, OR4L1, TOPBP1, TGM4, AHNAK2, SSH2, OR5B17, HLA-B, ANKRD36C, HIBCH, RIOX1, MSGN1, PTGR1, SLC25A26, TSNARE1, MYO18B, SLC9B2, GXYLT1, CST1, VRK2, CUL3, TNRC6A, OR10A2, ZNF322, SCAPER, KRTAP4-7, CNPPD1, PCARE, SWT1, ZNF626, CD82, TRIM45, PLCE1, TULP2, INS, DYNLT5, CHAT, TEKT5, RTKN2, CCDC171, CSNK1A1L, ATP8B3, HLA-C, PCDHB4, ADAMTS19, NXPE2, CFAP65, OR5W2, LAMB1, OXCT2, PPP2R5C, LILRB5, OR8K1, EMID1, DBT, MYBPC2, SIGLEC8, ZNF671, FAM161B, KCNA10, IL27RA, NPSR1, TARBP1, CFAP157, VARS2, FBXO16, GC, SYCP1, CIROZ, OR51I1, TANC1, LOXHD1, CSPG4, KRT75, ATP8B4, UTS2B, SGO2, GPC4, ERRFI1, SPATA31A3, HLA-A, ANKRD36, MYO1H, ZNF830, ZNF112, NRAP, NEFM, CIMIP6, CLCA2, LIPI, BTNL3, ST6GALNAC2, OR2L3, CKAP2L, OR6K3, MYO3A, ITIH3, MYO5B, ARHGEF37, C4orf33, ERICH6B, PRRC2A, HNRNPCL2, FUCA2, FANCA, GABRR1, IDH1, CMYA5, APOL3, ZNF229, GABRE, GFM1, ZWILCH, DNAH14, BFSP1, SP110, HCRTR1, LRIT3, FGL1, ELP1, LGALS8, PSG11, ZNF77, SYCP2, SUGP1, SDK1, ZNF665, EPPK1, COL16A1, XYLB, CYP2A7, SERINC2, MAB21L4, CYP4F11, SCAF11, RELCH, SPTA1, DDR1, OSCP1, SLC9D1, OR51B2, PHACTR2, PXDC1, KIF9, IFNK, CES5A, SLC5A1, MMAB, DYNAP, ZNF146, OR56A5, NUGGC, CPAMD8, PCLO, RNF212, TPCN2, TRIP11, ZNFX1, SLC6A12, CNN2, NAALADL2, PIGZ, SEMA6D, PRR4, KIAA0753, SPEM2, ELAPOR2, MXRA5, ALPK2, PKD1L3, MMUT, FAM135A, HEATR1, LRRC69, NDC80, SORCS1, BAAT, KRT27, MGAT5B, LTN1, ID3, KRTAP13-4, SUSD3, GLT6D1, KLKB1, OBSCN, RRBP1, CTH, OR11G2, BFAR, TSPAN8, TRIM51, OR10G2, UBN2, CFAP44, ADORA3, ALMS1, DNAH2, KCTD18, OR1B1, NINJ1, ZNF99, KIR3DL3, TRMT6, ANKRD30A, DTX2, TTF2, SYNGR1, OR5T2, C2orf76, COMMD5, ZNF492, TRPT1, OR1L4, FRG2B, DNAH6, SLC7A2, TESPA1, PRAMEF10, GPLD1, SAXO1, STARD7, HS6ST1, PARL, SLC16A9, TRIM40, FOXD4, TTLL10, CHRNA5, MUC16, GBE1, WDR25, ZNF169, HRH3, CHPT1, SPATA31E1, COL9A2, ACVR1, HLA-DMB, KDM6A, SLC12A8, TAX1BP1, ITIH1, ZSWIM4, SPATA2, NODAL, PGLYRP2, PRAM1, KRT37, ETFB, TAS2R20, TPSD1, VAV3, OR51F1, SP100, NCKAP5, GSTA2, CCDC40, PIWIL4, ITSN2, ASB10, CUEDC1, HROB, ZNF45, FKBP15, KRT18, TXNRD2, GREB1, TRPV6, COQ8B, ARHGAP42, SLC38A12, STEAP1B, GJA9, PCDHB3, PRRG4, FREM1, TDRD6, FLACC1, HEATR5A, OR10P1, OAS1, VSTM5, PIGB, TMEM25, LRTM3, CARS2, POLQ, APOBEC3H, XIRP1, SYNE2, TDP1, ARSA, PML, CA3, ATAD5, DBF4, AK2, KLHDC7A, WDR87, OVCH1, SVIL, PARP14, OAS2, MMP14, KLHL41, DELE1, ZNF554, HRG, KDM7A, DCDC2, IMPG1, FMR1NB, SHROOM3, SLC14A1, SLC38A7, GIMAP2, PLA2G4E, CNOT12, CCL5, OR4C16, WHAMM, LXN, CFAP251, OR4B1, NUTM2F, SLC25A37, OR2F1, FAM86B2, NPNT, TCP11L1, CHIA, RTTN, VWA8, LILRB2, SKA1, CUX1, FAM194C, FBXW12, CDCP2, FCGR3B, ABCG8, OR13D1, RAET1L, NCOA7, ZRANB3, ZNF682, NRP2, CENPU, SSTR4, TMEM87B, AOAH, ACSM6, FANCM

Column: hs9-4-e497-s010.xlsx-Foglio1-Unnamed_4
Caption: Supplemental Digital Content
Genes (11): ETNK1, DPP10, PPP4R4, FRMPD3, F2, MYB, ANKS1B, MADCAM1, OR6Q1, NRAS, MUC4

Column: hs9-4-e497-s004.xlsx-Foglio1-Gene_mutations
Caption: Supplemental Digital Content
Genes (13): RUNX1, SRSF2, NRAS, CSF3R, KRAS, KIT, TET2, EZH2, CBL, CREBBP, ETNK1, SETBP1, ASXL1

Column: hs9-4-e497-s008.xlsx-Sheet1-Gene
Caption: Supplemental Digital Content
Genes (361): SERPINA3, ITGA11, MYO1H, TRMT9B, MICA, FCRL4, DCHS2, OR8U3, ECI2, BRD2, OR2T1, ALMS1, NBPF11, APLP2, HIVEP2, AMTN, HEATR9, GDPD4, OR2AG2, ATP11B, EXOSC5, RPGRIP1L, PLEKHH2, FYTTD1, LAMA1, IL33R, SLC44A4, OR8H3, DYNC2H1, ZNF169, PER3, FHL2, ZNF415, KRT40, WDSUB1, ABR, NAA38, ZNF682, ODF4, PKHD1, SLC15A2, ACP4, UBAP2, ABHD12B, CIT, AP4B1, ENDOV, CATSPERG, BMP2K, MYSM1, ANKK1, MUC4, HOMEZ, GMPR, RP1, CES1, CEP112, KRT32, SLC18A1, PRSS50, ADNP, PLEKHO2, CCDC175, LAMB4, KNL1, HLA-A, CXCL16, PRR14L, KCNS3, TNFRSF9, PNPLA1, PDE6C, PCNX2, SLC36A3, SERPINB6, PKP2, CEP20, PPM1B, GEMIN4, ZNF99, R3HCC1, SNAPC4, TIAM2, EPPK1, LGALS8, LSG1, NACA, SFI1, REST, UTRN, EPSTI1, RGL3, ZNF717, RPAIN, CMYA5, RP1L1, MAST4, UBQLN3, ACTR5, RPL29, N4BP2, CAPRIN2, HERPUD1, CCDC57, HSPA4, PKD2L1, GAL3ST4, ZNF738, FHAD1, GPRIN2, OR2T8, BTNL3, PDE11A, COL11A1, ABCC12, PHIP, GRK4, SWT1, CATSPER4, TRIM52, C14orf39, PEX11G, CATSPER1, JCAD, POM121C, ZSCAN25, GGH, PEAR1, FAM170B, POLE, LRRN2, MTMR4, FNDC9, ARHGEF26, CYP4F12, FTSJ3, GBP1, IGFN1, B9D1, SYNE1, TRARG1, EXOC6, ATG10, ERCC6, TNN, ABCA5, MYO15B, TYK2, FAM217A, TSC22D1, CYP4A22, RNF39, PTCHD3, BNIPL, CYP4F2, VWA2, KIR3DL1, NPVF, NRCAM, HAVCR1, DNAI3, STOX1, FGFBP2, BPIFB4, ZNF589, ATXN1L, NPC1, ERICH6B, HEG1, WDR55, MAST2, DRC9, LCN8, CYP4A11, PSMB9, KASH5, NAE1, MYH11, RBM19, CCRL2, ZCWPW1, TMEM244, ZNF98, HEATR1, SETBP1, RASSF1, OR4P4, MEP1B, PKD1L2, PARP4, GNLY, NPIPB6, CCT2, RINT1, OR2T34, LRTM3, PTGS1, PRDM2, MEOX2, PTPRH, SGCG, SLC35E2B, KCTD20, CR1, FAM86B1, SLX4, MLC1, SHQ1, CACNA1B, TMEM132A, LSS, MAP3K5, PCLO, PDZRN4, USP17L17, ZCWPW2, APOL1, IDO2, SCN2A, SHANK3, TGM3, GPR157, CLCNKA, RMP64, FREM1, PITRM1, PUM3, ZNF45, SLC28A2, E2F2, TASOR2, IQCE, NSD1, RNF213, AHSG, OR1N1, MYO3A, LGALS3, SERPINB7, CTAGE4, MACC1, APOA4, SELENON, TRIM49C, SDE2, ANKRD6, CEP120, RARRES2, ZNF665, MYO1C, ZC3HAV1, TRIM22, RGPD4, SLIT3, ATP10D, ITSN2, CPS1, DEUP1, EIF5B, CCDC171, COL26A1, KRT74, USP48, FRAS1, HCAR3, CR1L, ADAM8, CFAP210, OR4K2, CASR, LCT, RFTN1, HNRNPH3, ACP2, ZNF80, ZNF705G, CCIN, SVIL, PRB4, PRSS48, NBPF14, OR2A25, NCKAP1, MRPL49, NBPF1, ACCSL, FBLN2, TGFBR3, KRT84, DEFB127, FRZB, OR2B11, CRTAC1, PEAK1, ZNF646, DNASE2B, CFAP74, ZNF814, ASCC3, MUC16, MAP2K3, ESCO1, SERPINE1, SPRR3, NEK11, OR51A7, OR6C65, HSD17B14, MYPN, NCAPD2, RNF144A, TNFRSF1A, OR5AC2, XAF1, BMP3, CAPS2, CHD1L, KMO, STAT5B, SLC9B2, TAS2R42, USP40, KRT18, ADH1C, ANKRD13A, GOT1L1, MYO10, ETV3L, KRT37, ROS1, RAB3GAP1, NLRP1, BBX, COL4A3, NAAA, TTBK1, SYCE1, APOBEC2, TET2, OR51I1, ANO10, OR5B17, KCNJ11, OR5T2, IQCN, ALPK2, ZNF283, RSPO2, OXNAD1, COL22A1, TNXB, EXTL1, SAXO4, HPR, NDUFAF1, CABS1, ZNF676, KCNJ18, BCL2A1, EFHB, MBD3L1

Column: hs9-4-e497-s007.xlsx-Sheet1-Gene
Caption: Supplemental Digital Content
Genes (485): TPSD1, KRTAP10-3, LARS1, TTL, CLDN6, ZMYND12, AHCTF1, SSH2, PIH1D1, ATP7B, COL6A6, SELENON, TANC1, ABCC4, ZNF717, ZNF676, HIVEP1, SEC16B, APOB, MPV17L2, CMTR2, HASPIN, C7, ERO1B, FECH, OR2T29, TRIT1, DSE, WDR59, CACNA1S, SFTPD, PPM1J, AQP12B, ZNF74, SKIC3, CCDC186, N4BP2, ACOT12, APOL4, AKNAD1, TAS2R42, CDKL1, TADA2A, SNX14, BCL11A, CHN1, MRO, KDM4E, CAPZA2, PARD3B, CSN3, ZBTB5, EPS15, NEMP1, PTX4, VIPR2, HAP1, DAW1, OR2C1, RNF17, ACER1, CYB5R5, OR5H1, OR8B4, KIAA1549, COL17A1, SIDT1, METTL18, FRK, KIF20B, BTD, RP1L1, IFNA10, PLPP2, OR6N2, PATE1, CHD9, DMGDH, EMC1, NPAS2, COL4A2, NEB, ARPC4-TTLL3, DSG2, GPRC6A, COX10, SLC27A6, ADAMTS18, PADI1, CD177, BRCA2, MGAT1, C6orf118, MTTP, OR52N2, SAXO6, MADCAM1, PSKH2, DNAAF1, MTNAP1, MROH7, FAM114A2, SHROOM3, VWF, CCP110, CYP4F11, FAM161B, NUP205, DNAJC30, PPL, IRAK2, LETMD1, OR4N2, TUBA3E, GPN1, AGAP6, AVL9, PIWIL3, MRPL28, OR13G1, PABPC1, GDPD4, FBXW10, IQCE, BAHD1, VRK2, HJURP, ABCA13, RGPD4, SCARA5, CNTN5, TMEM87B, RFPL3, HYAL4, TRIM51, OR51I2, MLX, CR1, TNN, MRPL52, GXYLT1, P3H4, FBXW12, RAD18, OR5AC2, PARN, MUC16, HCLS1, CCDC183, AK2, AKIP1, ZNF134, TBC1D13, OR6C1, LSP1, SLC2A9, SYNJ1, DHX58, KRI1, DPPA4, SIGLEC11, BLVRA, OR51E1, TAT, HELQ, ITPR3, OR52M1, NUDT7, SPARCL1, CD300E, NRAP, DDX4, GPRC5D, DISP3, MYH4, CNGB1, OR14I1, WWC2, MERTK, CCDC88B, IP6K3, GCKR, PIF1, COL28A1, SLC22A25, ADAMTS16, SLFN14, OR2F1, PKP1, MYO16, CDCP1, METTL16, ADAMTS7, DMRT3, LAG3, MEOX2, ZSCAN5C, APBB2, TAS2R31, SAMM50, PLA2G4C, KIF20A, ZBP1, POU5F1B, BAZ2B, MYH6, OBP2A, VWA3A, NEK11, PON3, OR4D1, CCDC30, TSLIG3A, SLC67A1, NRCAM, SMYD4, DNAI1, ARHGEF28, ADAMTS9, DNAH9, ZNF99, ODAD3, MYO5A, FMN2, PDCD11, GFAP, C4orf17, NLRC5, PKHD1L1, MYOM2, ALPK2, GTF3A, ZNF705G, SPEF2, XRCC4, FCGR2A, CACNA2D4, F5, HSD3B7, SCYL3, RRP12, ZNF280A, AMZ2, KIF16B, GTPBP3, CNTN2, MFSD6L, CCDC90B, IDO2, NACAD, SPART, PIWIL4, OXNAD1, OR10H5, GALP, MUC15, PITRM1, FAM184B, OR51F2, CFAP251, PARP14, CRISP1, STARD3, ACP4, KRT13, ANKRD36, AGXT2, EGFLAM, ITGAL, MATN4, PHYHD1, ZRANB3, MUC20, GALNT9, MAP4K3, TACC3, HAUS8, SNX15, CAPG, KIAA0825, CPA6, NACA, TMEM37, CCDC14, PNLIPRP2, BMP8B, OR51F1, TRIP11, LCE3D, SEMA4D, GLYCTK, FLRT3, ANO2, ZNF419, PDE7A, NFU1, KNDC1, OR10J1, TAOK3, MYO1G, LRRIQ1, HACD1, ANKRD35, FAT2, THBS4, DNMT3A, LRRC18, MYORG, ABCG8, MLPH, LRRC56, ERBIN, SCN1B, PGLYRP2, IGFN1, ARHGAP31, KNTC1, OR5AU1, INMT, HLA-A, TJP1, DNER, PTPN11, CD72, STAU2, TLR4, SYNE2, RPL10, MKI67, LTBP4, PTPRH, C16orf89, B3GALT5, UMODL1, ANKRD30B, PIP4K2A, FUT3, DTHD1, CPS1, PLEK, CYP2A7, PPARGC1B, SPATA21, SIGLEC9, GGT1, UTY, TRPM5, ZNF284, CATSPERD, PIEZO2, MAPKBP1, JAKMIP3, NDUFAF1, THAP9, MCMDC2, PCM1, ZNF586, RMDN3, MYH3, AOAH, RGSL1, ODAD2, ST3GAL5, PSG7, KIAA1614, KNG1, KLHDC7A, MS4A6A, OR2S2, DHRS4L2, FGL1, LILRB5, DNAH10, POP1, CCDC102B, OR10G2, OR6Q1, KRT18, TSEN15, TMEM177, ALMS1, PSMG4, NIF3L1, NIBAN1, BCO2, HTT, MOV10L1, LRRC45, SCGB1D2, TLR1, FKBP15, OR10G4, TMPRSS9, MINDY4, SPATA24, EFHB, FAM120AOS, WHAMM, ZNF736, DTX2, ZNF740, PDE9A, CNN2, SLC35D4, PLXNB1, KIF19, EYS, SLC37A3, NUP133, ZYG11A, ENPP4, PLEKHA4, BTNL3, PAPLN, EXTL1, POTEG, ZNF462, DMAC2, UBR2, KRTAP5-5, FAN1, ZNF112, KCNJ12, TMEM132B, LRP1B, DEFB108B, CYP11B1, GDF2, SP100, HELB, FUT6, DAGLB, OR6X1, CDSN, PHKB, DNAH17, SDCBP2, LILRB2, KLKB1, SEPTIN4, ZNF354C, CLPB, COL5A1, CAPSL, SEZ6L, ZNF610, GLIPR1L2, HRG, TXK, ARHGAP21, OGFOD3, IFT74, GOLGA4, CYP4F8, PLCE1, IFNA17, NFATC1, LRRC25, OAS1, ARRDC4, OR13D1, SERPINB11, ZNF443, ERAP1, ARID3C, CDCP2, NLRP3, MYH13, STEAP1B, SYNE1, LRRK1, PRDM1, PRAMEF9, AK9, C11orf16, TACC2, OR4L1, MCM8, OXCT2, PKD1L2, PIK3C2A, USPL1, ZPLD1, PTGFRN, WDR93
